Paper: PMC9944731
Source: Rummagene, which extracts columns of genes from supplementary tables. Genes are given as human symbols even where the study used another organism, and not in the table's order.

Column: 12265_2022_10294_MOESM1_ESM.docx-2-Gene
Caption: Between April 20**1**  Supplementary file1 (DOCX 2623 KB)
Genes (14): GNAS, GRM2, IL6, IL6R, ITGAL, LIMS2, NCOR2, NFIC, NR4A2, PGK1, RPS18, SOCS3, STAT3, STMN1

Column: 12265_2022_10294_MOESM1_ESM.docx-4-Gene_Nearest
Caption: Between April 20**1**  Supplementary file1 (DOCX 2623 KB)
Genes (20): AUTS2, BNIP3, EIF3D, FLT1, GET1, GFPT2, GRIN3A, GTPBP6, HAO1, LENG8, LHX6, LYPD6, MC2R, PPP2R2D, PRR23E, PTPRN2, RIMBP2, RPL9, SMIM10L2A, SMIM12

Column: 12265_2022_10294_MOESM1_ESM.docx-5-Genes_Nearest
Caption: Between April 20**1**  Supplementary file1 (DOCX 2623 KB)
Genes (29): ABHD12, ADAMTS4, BRD3, BRSK2, DBH, FAM180A, FIGLA, FLCN, FRMD1, GNAS, GPR132, LIMS2, MAGEC2, N4BP1, NAB1, NSA2, NXN, PLB1, PNPLA7, POLRMT, PTCHD3, RASA3, SBNO2, SH3PXD2B, SHANK2, SPRY3, TENT5C, TMEM184A, TNRC18

Column: 12265_2022_10294_MOESM1_ESM.docx-6-Gene_Name_Nodes
Caption: Between April 20**1**  Supplementary file1 (DOCX 2623 KB)
Genes (28): APP, ARID5A, CHFR, CLASP1, CLEC4G, CTBP2, DNMT3B, EIF3D, FAT1, FLT1, KIF1A, MAFB, MATK, MCC, NCOR2, NR4A2, NR5A1, PCK1, PGK1, PKP1, PPP2R2D, PSMG1, RPL9, RPTOR, SH3BP4, TGIF1, TNS3, ZC3HAV1

Column: 12265_2022_10294_MOESM1_ESM.docx-7-Gene_Name
Caption: Between April 20**1**  Supplementary file1 (DOCX 2623 KB)
Genes (25): BIN1, BSG, CANX, DIO2, DLC1, DOK2, DPPA4, ECT2, FLNB, GNAS, IGF1R, LAMA5, MAGEC2, MCM3, MEF2A, MTA3, PCBP3, RB1, RNF125, RNF166, RPL26, SF3A1, SOCS3, STMN1, SYT1

Column: 12265_2022_10294_MOESM1_ESM.docx-8-DMGs; 12265_2022_10294_MOESM1_ESM.docx-11-Methylation_statusArray2; 12265_2022_10294_MOESM1_ESM.docx-11-Methylation_status_Array1
Caption: Between April 20**1**  Supplementary file1 (DOCX 2623 KB)
Genes (10): GNAS, GRM2, ITGAL, LIMS2, NCOR2, NFIC, NR4A2, PGK1, SOCS3, STMN1
